Paper: PMC2605778
Gene lists read by software from the paper's tables and supplementary files (Rummagene). Names were converted to human gene symbols, whatever the organism studied; row order is not kept.

Column: v1.xml-Table_4-Gene_probe
Genes (11): MLH1, FANCD2, MSH6, VHL, FHIT, NRAS, ESR1, TP73, RASSF1, IL4, APC

Column: v1.xml-Table_4-Gene_probe_1
Genes (12): CREM, MEN1, BRCA2, CADM1, TNFRSF1A, CD27, MFHAS1, CDKN1B, GSTP1, DAPK1, CDKN2B, CDKN2A

Column: v1.xml-Table_4-Gene_probe_2
Genes (11): RB1, TSC2, NF2, MLH3, KLK10, HIC1, BRCA1, KLK3, CDH13, TIMP3, BCL2
